Source: Rummagene, which extracts columns of genes from supplementary tables. Genes are given as human symbols even where the study used another organism, and not in the table's order.

Genes (1319): ZNF697, MEIS1, ODAD3, THRB, GAB2, RAB6B, ITGA9, VWF, GBGT1, OSR2, CAMTA1, NFKBID, RUMY1, PROSER2, P2RY14, ACSS3, LY6G6F, ADORA2A, INPPL1, FCGR1A, CDC42BPB, CAMK1, CLDN23, LGALS2, CA2, SERPINB2, TBC1D9, BATF3, LIPN, FGD2, CR2, C19orf38, KCNE3, ACRBP, NLRP12, TP53INP2, TMT1A, CASP5, ZSWIM4, CYRIA, PPARG, MERTK, DNAJC25, ABCB4, ABLIM3, ELANE, CENPE, IGSF9, COL6A3, BEST1, SLC44A1, MOSPD2, AIFM2, SIGLEC9, SPX, TNFRSF10C, GRB10, FPR3, METTL22, VPS37C, E2F8, HDGF, SYK, CHST15, TSHZ3, LYPLAL1, GPX3, RRAD, CDC42EP1, CDCA7L, STS, U2AF1, CNR1, STEAP1B, OCRL, TMEM170B, ZNF467, CHST13, ATOH8, SYTL4, PLSCR1, ADPRH, STXBP2, STAB1, TNFRSF21, CHL1, MS4A1, CTTN, TDRD15, WRNIP1, CD83, MAN1A1, LHFPL6, CARMIL1, CLEC4E, SNX18, MPO, ADM, NCF4, PXDC1, LILRB1, MS4A4A, STEAP3, BHLHE22, FCGR3B, GASK1B, CLEC7A, KLF4, SASH1, BTK, WNT5A, C19orf33, ENTPD1, EHBP1L1, INKA1, SUSD1, SYN1, TP53I3, ITGB3, DNM3, SMOX, LILRA5, EREG, TIMP4, RGL1, TBC1D2, DOCK1, SNX8, CCDC88A, SHCBP1, TMEM40, MTMR12, BCL6, POU2AF1, ATP2C1, HCK, LPAR1, NAGA, CD79A, IPMK, ROGDI, ALDH2, PTGS1, PRUNE1, KLK4, GPRC5D, SERPINB8, PLEKHO2, SLC16A6, MFN2, CD101, B4GALT2, HDAC9, SDC4, TLR2, POU2F2, FTL, LTA4H, HEPACAM, PLA1A, EHD3, FSTL1, RHOB, HK3, PAPSS2, FA2H, CSTA, CLEC1B, SPRY2, PAK1, CSF1R, PLPPR2, SLC24A3, FFAR1, SLC45A3, RASSF2, CRISPLD2, NCF2, CALD1, OAZ1, ACY3, STEAP4, ADAMDEC1, CETP, PPP1R14A, FNBP1L, CLU, CXXC5, RBP4, NHS, DAPK1, SESTD1, ANKRD50, FZD1, LAMP5, STRN4, MSRB1, NLRC4, GPR27, LILRB3, ARHGEF11, UBTD1, CRAT, RBP7, COXFA4L3, VMO1, ANXA3, SMIM5, SIRPA, CST3, CCNG2, STK32B, RNASE4, MBOAT7, DGKG, SLITRK4, SLC43A3, CLEC12A, GUCY2D, PTGS2, EXOSC4, NXPH4, TP53I11, SLC31A2, SLC25A37, DIAPH3, PF4V1, PHC2, PHOSPHO1, DSP, CAPG, PADI2, CPE, MRC1, ENHO, SNAI1, EGF, ZDHHC1, UBE2E2, TDRD9, WARS1, RBBP8, MAOA, KCNK13, IL12A, CRACR2B, MACIR, MYCL, SPRED2, IQCJ-SCHIP1, HTR1F, ANO5, PARVB, TBC1D12, CLSPN, LIX1, DUSP3, EEF1AKMT4, GLA, INAFM2, HOXA9, ICAM1, GM2A, ZCCHC24, TMEM51, ANKRD34B, LILRA4, CEACAM4, FURIN, PIK3R6, RP2, HLA-DRB5, PILRA, CD14, IL36R, COL4A3, FN1, TPPP3, SYBU, GPAA1, TUBB4B, RUFY4, PYCARD, EBI3, PAX5, PRKAR2B, MYZAP, CD40, NAMPT, SPNS1, LRRTM2, C5AR1, NIPAL4, TLR6, CLEC5A, SEMA4A, ATP10D, SELP, LAMB3, RETN, GLRA3, GET1, DPCD, RAB31, CD19, CDC42EP2, SLC36A1, CALHM6, TMT1B, LRP3, EGR2, AIFM3, RUSC2, FES, BEND4, YBX3, DSC2, TREM2, ANO6, PIP, ADAMTS2, FTH1, NLRP3, ALDH4A1, TCF4, MSR1, P2RY13, GXYLT2, S100P, TSPAN13, ARHGAP6, NRGN, DYRK3, GNAZ, SCPEP1, SIGLEC5, DNAH8, CDH17, BHLHE41, CLCN5, C1QB, CEBPA, RGS2, F11R, JAK2, COL4A4, SECTM1, SFTPD, SGMS2, RAB20, DES, SEMA4B, FADS1, GGH, MGAT3, SEC14L5, JAG1, PADI4, NHSL3, HPSE, PLA2G4A, HVCN1, F13A1, FCN1, DPF3, LPL, TREM1, ZNF860, CACNA2D3, GAS2L1, CTNNA1, SH3PXD2B, NPTN, CARD9, OLIG1, LILRA2, ZG16B, HHEX, CFD, FCAR, GDI1, ZBTB34, SERPINB10, CD68, EIF2AK1, GRINA, CCSER1, CLEC4A, RIN1, CD300LB, SNX33, MCTP1, C1QC, MPIG6B, NDST1, KCNH8, CCDC50, APP, KNDC1, DUSP15, ITLN1, CAV1, FOSL1, PTGIR, INSIG1, VEGFA, CLEC4D, LYZ, NCOA4, KCNN3, TLR5, CDK14, DNASE1L3, BACE2, LTBP1, SNCA, PLEK, LMO2, ST6GALNAC2, MAP3K8, HES4, LOC102723475, GNG3, ALPL, FBLN2, SEMA7A, LHFPL2, LAMC1, SWAP70, PTGFR, CUEDC1, SH2B3, BLNK, ZSWIM6, PRSS55, SOX5, GPR34, SH3RF1, PTAFR, NBPF10, S100Z, PRMT2IP, PDGFC, GPR162, LIN7A, EPAS1, RASL11A, ACER3, SRC, SPHK1, ATP6V1A, GUCY2C, CD36, TMEM158, OLFML2B, RAB44, SPR, LDHD, ST14, LYN, ZNF469, GAS2L3, RCN3, ABHD5, PIWIL4, TXNDC5, ATF3, SPI1, PPM1H, PHLDA2, ECHDC3, SCX, RNASE2, NOTCH2, IL1R2, ADI1, SIAE, VNN1, ARHGAP24, CNFN, EGFL7, H3-3A, IGSF6, RILP, ELOVL7, LGALSL, CLTCL1, TRAM2, OSCAR, CBFA2T3, GOLIM4, ALDH3B1, SH2B2, RGS6, SH3TC1, KCTD12, DNAAF4, SOWAHD, BMX, TCEAL9, TREML1, CDC42BPA, SIRPB2, CDKN2B, ZNF516, MFSD2A, ITGA2B, CC2D2B, THEMIS2, KCTD20, RXRA, TOR3A, P2RY1, HRK, PTCRA, NLK, KLF10, VENTX, PF4, HK2, SLC11A1, ANG, RIPOR1, PLXNC1, GP9, BCAT1, HBB, SERINC2, SDK1, CDA, CD300LF, MYLK, NFAM1, PLEKHO1, CD33, OSBP2, TAX1BP3, RALB, TGFBI, CLEC3B, FBN2, WNT11, MYO7B, KLK1, AKAP19, TLR10, SERPINI2, LRMDA, SMAD6, CYP2S1, APOBEC3A, RBPMS2, KMO, PPP1R17, GATM, LY86, TIMP2, ITGA7, KAZALD1, RTL8B, HP, PSAP, LYPD2, GNA12, IMPA2, EIF4G3, CXCL8, MBOAT2, PVALB, EBF1, HGF, GUCY1B1, INSR, TMCC2, CNTLN, IRF5, JADE3, CYP19A1, CHMP6, DACH1, LRP5, MEF2C, UTF1, DMXL2, C1orf115, IRX3, MINDY1, SPARC, STARD13, PROS1, PRAM1, PLXNB2, CLEC2L, CD1C, SLC2A6, MYOF, FBP1, TNFSF13B, HLA-DMA, BASP1, CEACAM3, DTX4, LAMTOR1, YIF1B, ESAM, KCNE1, CKM, TMEM176A, GATA1, CSF3R, LPAR4, PFKFB4, SEMA3C, RGS18, TMEM52B, WNT16, PEAR1, CLCN4, RARA, FPR2, AGPAT1, FAH, MFAP3L, MILR1, SORT1, GLYATL1B, TGFA, DGAT2, TPM4, CCL20, PGA5, MMP25, SCGB1C2, PALLD, FAM20C, PIP5K1B, TNS3, TMEM88, EMP1, TCN2, ADAM28, CD151, RAB3D, SCN1B, TRIB1, MAP2K3, RPH3A, HAL, KIF13A, HLA-DMB, TRPV4, KL, FXYD6, S1PR3, CXCL2, PECAM1, CLEC10A, TMEM255B, IL1B, PARM1, LPCAT2, DDIAS, SLC17A9, SLFN12, ADGRE1, SLC29A1, AURKA, TNFSF13, LAMA2, SPRED1, BPI, YWHAH, PLBD1, CYC1, GAS7, DBN1, PIP4P2, DUSP22, BMF, ANPEP, FZD5, ADORA3, DUS2, TRAK1, LRRK2, GCA, UCK2, FAM110B, P2RX1, PEAK3, NT5DC2, TNNI2, NPL, AMFR, PRKCD, FCHSD2, SLC22A4, PANX2, KIF15, UBE2D1, CIMAP1B, RNF144B, FZD2, GUCY1A1, PLAUR, PDIA5, DAB2, VPREB3, TYMP, FAM20A, PLAAT1, ZNF703, AKIRIN2, RELT, RPS4Y2, TMEM144, GNB4, CLCF1, NFE2, ADIPOR1, ABCC3, MMRN1, BMP3, FKBP1A, IL1RN, RASGRP4, GAA, GFI1B, MED12L, ARAP3, ALCAM, LYL1, ITPRIP, CDC25A, PLA2G7, RRAS, CTSB, SLC24A4, WASF1, NID1, HMGB3, C1QA, SLC8A1, ALDH1A2, SCRN1, CORO2B, TST, EPB41L3, ACSS2, PDK4, OPLAH, KCNG2, FGR, RIN2, SLC15A3, RNASE6, XK, MAP3K7CL, TCL1A, CCL3L1, NCEH1, GAS6, RAB3C, SLC43A2, PDE6H, OSBPL11, NAT8, LONRF1, UNC13D, FAM177B, ARHGAP21, DAP, CAVIN2, GRN, LDLRAD3, OTUD1, WDFY3, PHETA1, ZNF296, SIL1, PCP2, UCHL1, CD9, CREB5, PYGB, BCL2L2, GNS, MECOM, MAML3, IL1R1, TNFAIP2, CYP1B1, PPIF, GSN, MS4A3, CTIF, SLC30A1, ANKRD33B, MGAT4B, OSGIN1, GLDN, PKHD1L1, PCOLCE2, CXCL1, CLEC12B, TULP2, ZNF711, GMPR, ILK, ASGR2, ANGPTL1, ADAMTSL4, ST3GAL6, STK40, TEX9, GFRA2, NSUN7, CYB5R3, CSF2RA, FCGR2A, TET3, HES1, CDH23, MITF, DERA, TDRP, MMP8, ACSL1, SOBP, DPYSL2, MCEMP1, SRGAP2B, CD22, CLEC6A, JDP2, TCL1B, IFITM10, WDFY4, GPD2, HSPA6, FLVCR2, MT1M, S100A12, KCNC3, CDC6, ARRDC4, MATN1, KLHDC8B, HNMT, DIPK1B, ME1, SAT1, SLC2A9, CD86, ACP3, KIAA0513, SNX3, EDNRB, AGFG1, CTNNBIP1, IL7, MAPK14, RAB13, B3GNT8, MYL9, PHACTR1, GP1BA, ITPRID2, APLP2, NEBL, NECTIN2, SPOPL, ZNF385A, C3AR1, ECM1, TXNDC11, GLT1D1, ADGRG3, TBX15, FAXDC2, MOGAT1, MYCT1, ZNF205, CMTM4, TLR4, SOCS6, SLC49A3, C11orf24, CXCL16, ALOX15B, MAFB, RAB32, CDK2AP1, ZGLP1, CLEC4G, UPK3A, CD93, B9D1, CXCL5, LILRB4, MIXL1, STX7, CDKN1A, KCTD15, NCAPG, PHEX, SYT1, DEXI, ATP6V0B, TRPM2, ZNF503, VSIG2, PPBP, CES1, AIM2, WDR49, MTMR11, VEPH1, SERPINF2, ICAM4, IL1A, CPVL, QPCT, ARHGEF10L, CYP4F3, FLT3, MPEG1, RSPH9, AQP10, CYP27A1, SCYL2, ZMYND15, MS4A4E, SIRPD, THBD, PDE5A, NIBAN2, GPR84, SERTAD2, DPRX, DAPP1, IL3RA, CEP295NL, COL19A1, AQP9, SPOCK1, MARCO, ABCA1, CAVIN3, VAV2, ST6GALNAC3, KRT7, CKB, DEPP1, KIF3C, CD302, GP6, RASSF4, LYVE1, CCRL2, WNT5B, PMP22, PKIG, CCPG1, APOBEC3B, CTNNAL1, MS4A6A, TMEM176B, FCER2, TMEM121B, BTBD3, TPST1, MOB3C, HDAC5, CTSG, FOLR2, ZFYVE9, DNMBP, TASL, KIAA0930, PYCR1, KLF5, ADORA2B, TRIO, RTN1, CTSH, HLA-DQA2, RHOBTB2, DLG4, UBE2J1, SLC16A3, GNG11, H2BC21, DERL3, MOXD1, TNFRSF8, IER5L, ZDHHC19, NRG1, SMCO4, RNF19B, SLC38A11, ASAP2, CALU, CRIP3, ALOX5, CDKN1C, F3, CTDSPL, PNOC, RAPGEF5, PLIN3, PEG10, HLA-DRA, SLC22A15, JUP, TNFRSF13B, FOLR3, TMEM150B, HMOX1, PARD3, GNG8, UNC93B1, MYO1E, RAB1B, LMTK1, SAPCD2, GPBAR1, SERPING1, BLK, FAM167A, MARCKS, ASGR1, SAMD14, BMP6, SCN3A, GTPBP2, SLC28A3, CPED1, SHISA8, CD180, CPNE5, CD163, UNC5A, IL13RA1, ETFA, LACC1, FCGR2B, NKAPL, SLPI, NEXN, CLPTM1L, CLIP2, AMPH, ZNF804A, TLR8, LRRN1, TMEM164, CKAP4, RHEX, AP1B1, HLA-DOB, ELOVL3, TTYH3, DUSP6, LGALS12, GMPPA, TREML4, NADK, TNFAIP6, CD74, SPINT1, SIGLEC14, MFSD1, MNDA, CD1D, IFNGR2, PDZK1IP1, STON2, CDC25C, DYSF, VCAN, ADAP2, SOX4, KCNMA1, KLHL14, CORO1C, SH3BP4, PYGL, MFSD2B, STAC3, CR1, G0S2, ITGB5, NFIB, IRAK3, CENPW, IRAG2, ARL11, CD80, VSIG4, ATP6V0A1, IGF2BP2, QSOX1, RNF208, RXFP2, FSTL3, HTRA1, BLVRB, ADGRE3, BST1, NTSR1, SLCO4A1, DNAJC5B, CFAP119, CYBB, CPEB4, TUBB1, MN1, RHOQ, LILRA1, CDC42EP4, PCDH9, BCL11A, CMTM5, NAB2, MARVELD1, PLXNA2, ACOX2, SDC1, IKBKG, P2RY2, OGFRL1, SHTN1, SNRNP25, CD300E, ITSN1, MYO7A, IGLL5, SYN2, LRRC59, CXCL3, GAB1, NETO1, UBE2E3, ZFHX3, SSPN, DLEU7, TSPAN33, CPPED1, PACSIN2, COL9A3, DOCK4, UBA7, LRP1, COCH, NAPSA, NPC2, C1orf53, RHOBTB1, NUSAP1, GAPT, BMP2K, TFEC, MS4A7, MPV17L2, WLS, PLD4, HOXA10, PGD, ASPM, ATOSB, GRB14, ULK1, TRIML2, IFI30, MPDU1, RUBCNL, BICD2, TUBB6, ALOX12, COL8A2, RIOK3, PPM1A, CREG1, ALDH1A1, PIK3AP1, CHAD, HORMAD1, CAPZA2, BANK1, GPER1, MS4A14, NOD2, HBQ1, TNNT1, LILRB2, LRRC25, KDELR2, SCIMP, KHDRBS2, PDLIM7, SIRPB1, PLXDC2, H1-0, SLC37A1, CMIP, FPR1, MELK, CYYR1, WFS1, PLAU, ACKR3, CTSZ, CMTM2, OLR1, TUSC1, SEC61A1, SERPINA1, DOK3, MXD1, IRF8, ELL2, TRIM58, XPNPEP1, TRNP1, TNNC2, DSE, EIF4EBP1, SLC10A3, RBM47, RTN2, IGF2BP3, PTX3, SMPDL3A, NFIX, RUFY1, ADAM9, ITFG1, LOXL3, ANK2, SIGLEC12, CHPT1, CCR1, GALNTL6, MGST1, DIRAS1, CD1A, SDC2, LCN2, IRAG1, HLA-DOA, TMIGD3, SKAP2, DENND5B, C1orf198, KRT23, RNASE1, FMNL2, HGD, CYFIP1, HOMER3, TDRD6, ARF3, ZDHHC23, PRAP1, TMEM37, ORM1, TFE3, EAF2, RNF141, ARHGAP18, TRIQK, ZNF185, FKBP1B, CETN2, OPRL1, HCAR2, EDN1, EGR1, PID1, FCRLA, COL24A1, THBS1, JSRP1, CAMP, LHPP, CLCN1, KIFC3, NEK6, SIGLEC1, SLC1A3, CLIC4, CCR2, FRMD3, PVR, H4C9, CD300C, CABP5, HLX, DHCR24, LILRA6, TSPAN9, CNRIP1, MMP14, ZNF608, C5AR2, HLA-DQB1, GRK3, EGR3, VSTM1, COTL1, SGK1, SLC7A7, RNASE3, IL6, MTFR1L, CSF2RB, FGL2
Column: mmc4.xlsx-blood_Tcell_blacklist-Gene_Symbol
Caption: Tables S5, S6, and **S8**  Table S8. Blacklisted genes for a given cell type for the scRNA-seq analysis, related to Figures 5, 6, and 7

Paper: PMC7951561 (part 2 of 2)
